Source: Rummagene, which extracts columns of genes from supplementary tables. Genes are given as human symbols even where the study used another organism, and not in the table's order.

Genes (6): CD38 CD80 CD86 FAS FCER2 SELL
Column: v1.xml-Table_I-Marker

Paper: PMC4106706
